Paper: PMC8819783
Gene lists read by software from the paper's tables and supplementary files (Rummagene). Names were converted to human gene symbols, whatever the organism studied; row order is not kept.

Column: jitc-2021-004206supp001.xlsx-Table_S3-Table_S3_Anti-apoptosis_or_pro-apoptosis_related_genes
Genes (29): AKT1 APAF1 BCL2 BCL2A1 BCL2L1 BCL2L11 BID BIRC2 BIRC3 BIRC5 CASP10 CASP9 CFLAR ENDOG FAS FASLG GADD45A GADD45B GADD45G PIK3CG PIK3R2 PRKACA PTPN13 TNFRSF10A TNFRSF10B TP53 TRAF1 TRAF2 XIAP

Column: jitc-2021-004206supp001.xlsx-TableS5-Table_S5_DEGs_of_malignant_cells_in_pRCC_vs_reRCC
Genes (1072): A2M AAK1 ABHD17A ACAA2 ACAP1 ACP1 ACTA2 ACTG1 ACTN1 ACTN4 ACTR2 ACTR3 ADAR ADD1 ADIRF ADM AEBP1 AHNAK AK2 AKAP13 AKAP9 AKR1A1 AKR1B1 AKR1C3 ALDH1A1 ALDOA ALKBH7 ANAPC16 ANGPTL4 ANKRD11 ANKRD12 ANXA1 ANXA11 ANXA2 ANXA4 ANXA5 AP2B1 AP3S1 APBB1IP APLP2 APOC1 APOE APP APRT AQP1 ARF1 ARF3 ARF6 ARGLU1 ARHGAP29 ARHGDIA ARHGDIB ARHGEF1 ARID1B ARID4A ARID4B ARL4C ARL6IP4 ARL6IP5 ARLN ARPC2 ARPC5 ARPP19 ASAH1 ATP1A1 ATP1B1 ATP2B4 ATP6V1F ATP6V1G1 ATRAID ATRX BABAM1 BBLN BBOX1 BBX BCL11B BCLAF1 BGN BHMT BIRC3 BIRC6 BKGD BLVRB BNIP3 BNIP3L BOD1L1 BPTF BRD2 BRD4 BRI3 BSG BST2 BTF3 BTG1 BUD31 BZW1 C11orf96 C12orf57 C12orf75 C19orf33 C19orf53 C1QA C1orf122 C1orf56 C5orf46 C6orf62 CA9 CALCOCO2 CALD1 CALM1 CALM2 CALM3 CAMTA1 CAP1 CAPN2 CAPNS1 CAPZA2 CAPZB CARHSP1 CAV1 CCDC12 CCDC80 CCDC85B CCDC91 CCL5 CCND1 CCND2 CCNL1 CCNL2 CCT4 CCT8 CD151 CD2 CD24 CD37 CD44 CD46 CD63 CD68 CD69 CD74 CD81 CD99 CDC37 CDK2AP1 CDV3 CEBPB CELF1 CENPC CETN2 CFAP36 CFL1 CFLAR CHCHD2 CHD9 CHMP2A CHMP5 CHURC1 CIRBP CISD1 CISD3 CITED2 CLTA CLTC CLU CMBL CNBP CNDP2 CNIH4 CNN2 CNN3 COA3 COL10A1 COL12A1 COL15A1 COL18A1 COL1A1 COL1A2 COL3A1 COL4A1 COL4A2 COL5A1 COL5A2 COL6A1 COL6A2 COL6A3 COMMD6 COMP CORO1A CORO1B COX17 COX5A COX5B COX6A1 COX6B1 COX6C COX7B COX7C COXFA4L2 CP CRIP2 CRYAB CRYL1 CRYZ CSDE1 CSNK1A1 CSNK2B CSRP1 CST3 CSTB CTDNEP1 CTSB CTSC CTSZ CUTA CXCR4 CYB5A CYB5R3 DAB2 DAD1 DARS1 DBI DCN DCTN2 DDIT4 DDT DDX17 DDX24 DDX46 DDX5 DEFB1 DEK DHX36 DNAJB1 DNPH1 DPP7 DPY30 DRAP1 DUSP1 DUSP23 DUT DYNC1H1 DYNC1I2 DYNC1LI2 DYNLL1 DYNLRB1 DYNLT1 ECH1 EDF1 EEF1A1 EEF1B2 EEF1D EEF2 EGLN3 EGR1 EID1 EIF1 EIF1AX EIF1B EIF2S2 EIF2S3 EIF3A EIF3B EIF3E EIF3F EIF3H EIF3I EIF3K EIF3L EIF3M EIF4A1 EIF4EBP1 EIF4G2 EIF4H EIF5 EIF5A EIF6 EML4 ENG ENO1 ENSA EPAS1 EPS8 ERGIC3 ERICH1 ERP29 ERRFI1 ESD ETS1 EVL EWSR1 EZR F2R FABP6 FAM107B FAM133B FAM162A FAU FBL FBN1 FCER1G FCGRT FKBP2 FKBP8 FLNA FLOT1 FN1 FNBP4 FNDC3B FOS FOXP1 FSTL1 FTH1 FUNDC2 FUS FXR1 FXYD2 FYN G3BP1 GABARAPL2 GADD45A GADD45B GAPDH GATM GCC2 GDI2 GGNBP2 GIMAP7 GLRX GLS GLUL GMFG GNAI2 GNAQ GNAS GNB1 GNB2 GNG11 GNG12 GNG5 GOLGB1 GPBP1 GSN GSTA2 GSTP1 GUK1 H1-10 H1-2 H2AJ H2AZ2 H4C3 HADHB HBA2 HBB HCFC1R1 HCST HDLBP HELZ HERC1 HERPUD1 HIF1A HIGD2A HILPDA HINT1 HLA-DPB1 HLA-DQA1 HLA-DRB5 HLA-E HLA-F HMGB1 HMGB2 HMGN2 HMGN3 HNMT HNRNPA0 HNRNPA1 HNRNPA2B1 HNRNPA3 HNRNPAB HNRNPD HNRNPR HNRNPU HP1BP3 HPCAL1 HSP90AA1 HSP90AB1 HSPA1A HSPA1B HSPA5 HSPB1 HSPD1 HSPE1 HSPG2 HTRA1 IAH1 ID1 ID2 ID3 IDH2 IER3IP1 IER5L IFI16 IFI27 IFI27L2 IFITM2 IGBP1 IGFBP3 IGFBP4 IGFBP5 IGFBP7 IKZF1 IL32 IL6ST ILF3 IQGAP1 IRF1 ISG15 ITGA1 ITGA4 ITGB1 ITGBL1 ITM2B IVNS1ABP JAK1 JMJD1C JUN JUNB JUND KANK2 KDELR2 KGD4 KHDRBS1 KHK KIF5B KLF2 KLF6 KMT2A KMT2E KPNB1 KRT18 KRT19 KRT8 KRTCAP2 KTN1 LAMC1 LAMP1 LAMTOR5 LAPTM4A LASP1 LCP1 LDHA LEPROT LGALS2 LGMN LIMA1 LIMS1 LMAN2 LMNA LOX LPP LRP1 LRRC75A LRRFIP1 LSM5 LSM7 LSM8 LUC7L3 LUM LY6E LYZ MACF1 MACROH2A1 MAF MAP1B MAP1LC3B MAP3K13 MAP4K4 MARCKS MBNL1 MBP MCAM MDM4 MEF2C MFGE8 MGP MGST1 MIDN MIER1 MIF MLLT6 MMP2 MORF4L1 MORF4L2 MPC2 MPG MPHOSPH8 MRFAP1 MRPL20 MRPL23 MRPL34 MRPL40 MRPL41 MRPL51 MRPL54 MRPL55 MRPL57 MRPS18B MRPS33 MRPS34 MSI2 MSN MT-ATP6 MT-CO1 MT-CO2 MT-CO3 MT-CYB MT-ND1 MT-ND2 MT-ND3 MT-ND4 MT-ND4L MT-ND5 MT1E MT1F MT1G MT1X MT2A MT3 MTDH MTPN MXD4 MYCBP2 MYH11 MYH9 MYL12A MYL12B MYL6 MYL6B MYL9 MYLK MYO1F MZT2A N4BP2L2 NACA NAMPT NAP1L1 NAT8 NBEAL1 NBL1 NCK2 NCOA7 NCOR1 NDRG1 NDUFA2 NDUFA3 NDUFA5 NDUFA6 NDUFB10 NDUFB11 NDUFB3 NDUFB4 NDUFB6 NDUFB7 NDUFB9 NDUFC1 NDUFS4 NDUFS5 NDUFS7 NDUFV2 NEDD8 NEMF NFE2L2 NFIA NFIB NFIC NFKBIA NHP2 NIPBL NKTR NMB NME1 NNMT NOL3 NOL7 NONO NPM1 NR2F2 NR3C1 NRP1 NUCKS1 NUCLEOLIN OCIAD1 OCIAD2 ODF2L ORMDL1 OST4 OSTC P4HB PA2G4 PABPC4 PABPN1 PAFAH1B1 PAK2 PALLD PAPOLA PARK7 PBXIP1 PCBP1 PCM1 PCMTD1 PCNP PCSK7 PDCD4 PDCD5 PDGFRB PDIA6 PDK4 PDLIM1 PDLIM2 PDZK1IP1 PEBP1 PECAM1 PET100 PFDN1 PFDN5 PFKP PFN1 PGAM1 PGF PGK1 PGLS PGRMC1 PHACTR2 PHB1 PHF3 PHLDA3 PHPT1 PICALM PIN4 PJA2 PKM PKN1 PLAC9 PLEC PLEKHO1 PLIN2 PLOD2 PLS3 PLVAP PMEPA1 PNISR PNN PNRC1 POLR2H POLR2I POLR2J POMP POSTN PPA1 PPCS PPDPF PPIB PPIG PPM1G PPP1R12A PPP1R14B PPP1R2 PPP2R5C PRDX1 PRDX2 PRDX4 PRDX6 PRELID1 PRKAR1A PRP4K PRPF38B PRPF40A PRR13 PRRC2B PRRC2C PRSS23 PSAP PSIP1 PSMA2 PSMA3 PSMA4 PSMA7 PSMB1 PSMB4 PSMB7 PSMD4 PSME1 PSME2 PTEN PTGES3 PTGR1 PTMS PTP4A2 PTPRC PURA QKI RAB10 RAB13 RAB1A RAB2A RABAC1 RAC2 RAD21 RAD23A RALBP1 RAP1B RARRES2 RASSF4 RBCK1 RBM25 RBM39 RBM8A RBMS1 RBP5 RBPJ RBPMS RDX REEP5 REG1A RER1 RGCC RGS1 RGS5 RHEB RHOA RHOB RHOC RNASE1 RNASET2 RNF149 RNF181 RNF213 RNF5 ROCK1 ROMO1 RPA3 RPL10 RPL10A RPL11 RPL12 RPL13 RPL13A RPL14 RPL15 RPL17 RPL18 RPL18A RPL19 RPL21 RPL22 RPL22L1 RPL23 RPL23A RPL24 RPL26 RPL27 RPL27A RPL28 RPL3 RPL30 RPL31 RPL32 RPL34 RPL35 RPL35A RPL36 RPL36A RPL36AL RPL37 RPL37A RPL38 RPL39 RPL4 RPL41 RPL5 RPL6 RPL7 RPL7A RPL8 RPL9 RPLP0 RPLP2 RPS10 RPS11 RPS12 RPS13 RPS14 RPS15 RPS15A RPS16 RPS17 RPS18 RPS19 RPS19BP1 RPS2 RPS20 RPS21 RPS23 RPS24 RPS25 RPS26 RPS27 RPS27A RPS27L RPS28 RPS29 RPS3 RPS3A RPS4X RPS4Y1 RPS5 RPS6 RPS7 RPS8 RPS9 RPSA RRBP1 RSF1 RSL1D1 RSL24D1 RSRC2 RSRP1 RTF1 RWDD1 S100A1 S100A10 S100A13 S100A16 S100A4 S100A6 S100A8 S100A9 SAA1 SAA2 SAMD4B SAP18 SARAF SAT1 SCAF11 SEC31A SEC61B SEC61G SERF2 SERINC1 SERINC3 SERPINA1 SERPINB1 SERPINB6 SERPINH1 SET SF1 SF3B1 SF3B2 SF3B5 SFPQ SFRP2 SFRP4 SH3BGRL SH3BGRL3 SH3GLB1 SKIL SKP1 SLC16A3 SLC17A3 SLC25A3 SLC25A37 SLC25A5 SLC25A6 SLFN5 SLIRP SMAD7 SMDT1 SMIM14 SMIM7 SMOC2 SMS SNF8 SNRNP70 SNRPB2 SNRPC SNRPD2 SNRPE SNRPF SNRPG SNU13 SNX10 SNX6 SOD1 SOD2 SOD3 SON SOX4 SP100 SPARC SPARCL1 SPINT2 SPP1 SPTAN1 SPTBN1 SQSTM1 SRGN SRP14 SRRM1 SRRM2 SRSF10 SRSF11 SRSF2 SRSF4 SRSF7 SSR2 SSR3 ST13 STAT3 STK17B STK4 STOM STOML2 SUB1 SUCLG1 SUMO1 SUMO3 SUPT4H1 SYF2 SYNE1 SYNE2 SYPL1 TACC1 TAF1D TAF7 TAGLN TAPBP TBCA TCEA3 TCEAL8 TCF25 TCF4 TERF2IP TFPI TGFBI TGFBR2 TGOLN2 THY1 TIMM13 TIMP1 TIMP2 TIMP3 TIPARP TKT TLN1 TM9SF3 TMBIM4 TMBIM6 TMC6 TMCC1 TMED2 TMED4 TMED9 TMEM147 TMEM14B TMEM167A TMEM176A TMEM176B TMEM205 TMEM219 TMEM230 TMEM248 TMEM256 TMEM258 TMEM37 TMEM50A TMEM59 TMEM91 TMSB10 TMSB4X TNIP1 TNNC2 TNNT3 TNRC6B TOMM22 TOMM7 TOP1 TPI1 TPM2 TPM3 TPM4 TPR TRA2B TRAM1 TRAPPC2L TSC22D3 TSPAN1 TSTD1 TTC14 TTC3 TUBA1A TUBA1B TUBB TUBB4B TXN TXNDC17 TXNIP TXNL4A TYROBP U2SURP UACA UBA52 UBB UBC UBE2I UBE3A UBR4 UBTF UBXN4 UFC1 UGT2B7 UQCR10 UQCR11 UQCRB UQCRC1 UQCRH UQCRQ USF2 USP34 UXT VAMP2 VAMP8 VCAN VDAC1 VDAC2 VEGFA VKORC1 VMP1 VPS28 VPS29 VWF WASF2 WDR82 WDR83OS WFDC2 WIPF1 WTAP XRCC5 XRCC6 YBX1 YBX3 YME1L1 YPEL3 YTHDC1 YWHAB YWHAE YWHAH YWHAQ YY1 ZBTB20 ZCRB1 ZEB2 ZFAND5 ZFP36 ZFP36L1 ZFP36L2 ZNF106 ZNF207 ZNF292 ZNF428 ZNF90 ZNHIT1 ZRANB2

Column: jitc-2021-004206supp001.xlsx-Table_S6-Table_S6_DEGs_of_CD8_T_cells_in_pRCC_vs_reRCC
Genes (1123): A1BG AAK1 ABHD14B ABHD17A ABRACL ACBD3 ACP1 ACTA2 ACTB ACTG1 ADD1 ADGRE5 ADNP ADSS2 AGO2 AHNAK AHSA1 AIF1 AKAP13 AKAP8L AKIRIN2 AKNA AKR1B1 AKT1 ALDOA ALYREF ANAPC16 ANKRD11 ANKRD12 ANKRD13D ANKRD36 ANKRD36C ANKRD44 ANKZF1 ANP32B ANXA1 ANXA2 AOAH AP2M1 AP3M2 AP3S1 APBA2 APBB1IP APEX1 APOBEC3G APOC1 APOE ARHGAP9 ARHGDIB ARID1B ARID5B ARL1 ARL4A ARL4C ARL5A ARL6IP1 ARL6IP4 ARL8A ARPC1B ARPC3 ARPC5L ARRDC3 ASCC2 ATF3 ATF6B ATF7IP2 ATG101 ATG12 ATG2A ATOX1 ATP1A1 ATP1B1 ATP1B3 ATP2A3 ATP2B1 ATP2B4 ATP6V0E2 ATP6V1D ATP6V1E1 ATR ATXN1 ATXN7 B2M BAZ2B BBX BCAS2 BCL11B BCL2A1 BCL2L11 BCL7C BCL9L BCLAF1 BEST1 BEX4 BHLHE40 BIN2 BLOC1S4 BLVRA BOD1L1 BOLA3 BORCS5 BPTF BRD1 BRI3 BSG BST2 BTF3L4 BTG1 BTG2 BTG3 BTN3A2 BTN3A3 BUB3 BUD31 C12orf57 C12orf75 C14orf119 C18orf32 C19orf53 C1QA C1QB CACYBP CALD1 CALM1 CAP1 CAPN2 CAPNS1 CAPZB CASK CASP3 CASP8 CBLB CBX6 CCAR1 CCDC107 CCDC124 CCDC167 CCDC59 CCDC66 CCDC85B CCL3 CCL4 CCL4L2 CCL5 CCND2 CCND3 CCNG1 CCNH CCR7 CCSER2 CCT4 CCT5 CD164 CD2 CD226 CD28 CD3G CD44 CD46 CD47 CD48 CD52 CD53 CD55 CD6 CD63 CD69 CD7 CD74 CD81 CD82 CD84 CD8B CD96 CDC14A CDC42 CDC42EP3 CDK11A CDK11B CDK13 CDK5RAP3 CDK9 CDKN1A CDKN2D CDV3 CEBPB CELF2 CFLAR CHCHD1 CHMP1B CHMP2A CHMP4A CHORDC1 CHST11 CHST12 CHURC1 CIAO1 CIB1 CISD3 CITED2 CKLF CLEC2D CLIC1 CLK1 CMC1 CMPK1 CMTM7 CNBP CNOT6L CNOT7 COL1A1 COL1A2 COL3A1 COMP CORO1B CORO7 COX6C COX7C COXFA4 COXFA4L2 CREM CRIP1 CRTAM CSK CSNK1A1 CSNK1D CSNK1G2 CSNK2B CSRNP1 CST3 CST7 CSTB CTSB CTSC CTSD CTSS CTSZ CUTA CXCR3 CXCR4 CXCR6 CYB5B CYLD CYTH4 CYTIP DAD1 DAPK2 DCK DCN DCTN6 DDIT3 DDIT4 DDT DDX17 DDX27 DDX3X DDX3Y DDX5 DDX6 DEDD2 DEGS1 DIAPH1 DNAJA1 DNAJA2 DNAJB1 DNAJB11 DNAJB9 DNAJC19 DNAJC21 DNAJC3 DNTTIP2 DOCK8 DOK2 DRAP1 DTHD1 DUS1L DUSP1 DUSP10 DUSP2 DUSP4 DYNLL1 DYNLL2 DYNLRB1 DYNLT1 DYRK1A DYRK2 E2F4 ECH1 EEF1B2 EEF2 EFHD2 EHBP1L1 EIF1AX EIF1AY EIF1B EIF3E EIF3H EIF3L EIF4A1 EIF4A2 EIF4E2 EIF4EBP1 EIF5 EIF5A ELF1 ELOVL5 EMC10 EMC6 EMP3 ENO1 EOMES ERAP2 ERGIC3 ERN1 ETS1 EVI2A EVI2B EVL EXOSC6 F2R FAM107B FAM120AOS FAM162A FAM177A1 FAM53C FAM89B FASLG FAU FBL FBRS FCER1G FKBP2 FKBP5 FLNA FMNL1 FN1 FNBP1 FOS FOSB FOXN3 FRMD4B FTH1 FTL FUS FYN G3BP2 GABARAPL2 GABPB1 GADD45B GALM GCHFR GDI2 GFI1 GIMAP1 GIMAP2 GIMAP7 GIPC1 GLIPR1 GLIPR2 GLRX GLRX5 GLS GLUL GNAI2 GNAS GNG2 GNG5 GNLY GOPC GOSR1 GPATCH8 GPI GPR171 GPR174 GPR82 GPRIN3 GPX4 GRK6 GTF2A2 GTF3C6 GZMH GZMK GZMM H1-10 H2AJ H2AZ1 H2AZ2 H3-3A H4C3 HAX1 HBA2 HBB HCST HDGF HDLBP HEBP2 HERC2 HERPUD1 HEXA HEXIM1 HINT1 HINT2 HLA-A HLA-B HLA-C HLA-DPA1 HLA-DPB1 HLA-DQA1 HLA-DQA2 HLA-DRA HLA-DRB5 HLA-E HLA-F HMBOX1 HMGB1 HMGB2 HMGN4 HNRNPA0 HNRNPA1 HNRNPA1L2 HNRNPA2B1 HNRNPC HNRNPD HNRNPF HNRNPH1 HNRNPK HNRNPL HNRNPLL HNRNPU HOPX HOXB2 HRAS HSD17B11 HSP90AA1 HSP90AB1 HSPA1A HSPA1B HSPA6 HSPA9 HSPD1 HSPE1 ID1 ID2 ID3 IDH3B IDS IER2 IER3 IER5 IER5L IFI16 IFI44 IFITM2 IFITM3 IFNG IGFBP3 IGFBP7 IL10RA IL2RG IL6ST ILF2 ILK IMP3 INPP5D INTS6 IPCEF1 IRF2BP2 ISCA2 ISG15 ISG20 ITGA4 ITGAE ITGAL ITGB1 ITK ITM2A ITPKB ITSN2 JAML JMJD6 JOSD1 JUN JUNB JUND KANSL1 KARS1 KCMF1 KDM4C KDM5B KDSR KIF2A KLF13 KLF2 KLHDC2 KLHL24 KLRB1 KLRC1 KLRD1 KLRG1 KMT2A KMT2B KMT2E KPNA4 KRAS KRCC1 KRT10 LAGE3 LAMP1 LAPTM5 LAT LDHB LDLRAD4 LENG1 LGALS1 LGALS3 LIMD2 LIPA LITAF LMAN1 LMBRD1 LMF2 LMNA LPIN1 LRCH4 LSM2 LSM6 LSM8 LSP1 LTB LTBP3 LUC7L2 LUM LYAR LYSMD2 LYST LYZ LZIC MAF MAFF MAGOH MAP2K1 MAP2K2 MAP4 MAP4K1 MAPK1 MAT2B MAZ MBD2 MBNL1 MBP MCL1 MDFIC MEA1 MED10 METTL15 METTL5 METTL9 MGP MGST3 MIDN MIF MKRN1 MLLT6 MLXIP MMADHC MORF4L1 MPC1 MPC2 MPLKIP MRPL10 MRPL18 MRPL34 MRPL41 MRPL51 MRPL54 MRPS34 MRPS6 MT-ATP6 MT-CO2 MT-CO3 MT-CYB MT-ND1 MT-ND2 MT-ND3 MT-ND4 MT-ND4L MT-ND5 MT2A MTFP1 MTPN MXD4 MYL12A MYL12B MYL9 MYLIP MZT2A MZT2B N4BP1 NAA50 NABP1 NACA NACA2 NAP1L1 NARS1 NBEAL1 NBL1 NBPF19 NCF1 NCOR1 NDUFA12 NDUFA3 NDUFAB1 NDUFAF3 NDUFB11 NDUFB2 NDUFB3 NDUFB9 NDUFC2 NDUFS6 NDUFV2 NEDD9 NEU1 NFE2L2 NFKB1 NHERF1 NHP2 NME3 NMRK1 NNMT NOL7 NOP10 NOSIP NPC2 NPIPB5 NPM1 NR4A1 NR4A2 NSA2 NSD1 NSG1 NSL1 NSMCE3 NT5C NTAN1 NUCB1 NUCLEOLIN NUMA1 NXT1 OASL OCIAD2 ODF2L OFD1 ORAI1 ORC6 OS9 OSTF1 OTUB1 OTUD5 OTULIN OXA1L P2RY8 PA2G4 PABPC1 PAIP2 PAN3 PARP8 PATL2 PBDC1 PCBP2 PCID2 PCSK7 PDCD2 PDCD5 PDCD6 PDE4B PDLIM2 PER1 PET100 PEX2 PFDN2 PGP PHB2 PHF10 PHF20 PHIP PHLDA1 PHPT1 PIAS1 PIK3CD PIK3IP1 PIK3R1 PILRB PIP4K2A PKM PLAC8 PLEC PLEKHA2 PLEKHF1 PLEKHO1 PLIN2 PMAIP1 PNP PNPLA8 PNRC1 PNRC2 POLR1D POLR1H POLR2A POLR2B POLR2G POLR2J POLR2J3 POLR2L POLR3GL POU2F2 PPA1 PPDPF PPIB PPM1B PPP1CA PPP1R14B PPP1R15A PPP1R2 PPP1R35 PPP2CA PPP2R5C PPP3CA PPP3CC PPP6R3 PRDM1 PRDX1 PRDX2 PRELID1 PRF1 PRKACB PRKAR1A PRKCA PRKCH PRKDC PRKX PRNP PRPF38B PRR13 PRR7 PRRC2B PSAP PSMA2 PSMA3 PSMA5 PSMA6 PSMB10 PSMB4 PSMB7 PSME1 PSME4 PSTPIP1 PTEN PTGDR PTGER4 PTGES3 PTMS PTP4A1 PTPN22 PTPN7 PTTG1IP PURA PYHIN1 RAB21 RAB2A RAB7A RAB8A RAB8B RAC1 RAC2 RAD21 RAD50 RALY RAN RASGRP1 RASSF1 RASSF7 RBBP4 RBBP6 RBBP7 RBM33 RBM38 RBM5 RBMX RBPJ RCSD1 REL RFTN1 RGCC RGL4 RGS1 RGS10 RGS14 RGS16 RGS19 RHOA RIC3 RICTOR RNF10 RNF115 RNF125 RNF139 RNF145 RNF167 RNF19A RNF7 RNPEPL1 RNPS1 RPL11 RPL13A RPL14 RPL15 RPL17 RPL18 RPL19 RPL21 RPL22L1 RPL23 RPL23A RPL24 RPL27 RPL27A RPL29 RPL30 RPL31 RPL32 RPL35 RPL36A RPL37A RPL4 RPL7 RPL7A RPLP0 RPLP1 RPLP2 RPS10 RPS12 RPS13 RPS17 RPS19 RPS20 RPS21 RPS23 RPS24 RPS27 RPS27A RPS27L RPS29 RPS3 RPS4X RPS4Y1 RPS6 RPS7 RPS9 RSBN1 RSF1 RSL1D1 RSRC2 S100A10 S100A11 S100A4 S100A6 S100A8 S100A9 SAMD3 SAMSN1 SARAF SAT2 SC5D SCAF11 SCML4 SDCBP SEC11C SEC61B SEC62 SEPHS2 SERPINA1 SERPINB6 SET SF1 SF3B2 SF3B6 SFI1 SFRP2 SH3BGRL3 SHOC2 SIPA1 SIT1 SLA SLAMF1 SLAMF7 SLC25A26 SLC25A3 SLC25A45 SLC25A5 SLC25A6 SLC2A3 SLC2A4RG SLC35D2 SLC3A2 SLC6A6 SLTM SMAD7 SMARCA5 SMARCE1 SMCHD1 SMDT1 SMG1 SMIM10L1 SNRNP27 SNRPB SNRPB2 SNRPD2 SNRPD3 SNRPG SNX17 SNX6 SOCS3 SOD2 SON SP100 SP110 SP140 SPARC SPCS1 SPCS3 SPON2 SPP1 SPRY1 SPTAN1 SRGAP3 SRGN SRM SRP19 SRRM2 SRSF2 SRSF3 SRSF4 SRSF5 SRSF8 SRSF9 SS18L2 SSBP1 SSBP4 SSNA1 SSR4 ST13 ST3GAL1 ST8SIA4 STAT1 STAT4 STING1 STK24 STK4 STMN1 STT3B STX4 STXBP2 SUB1 SUMO1 SUMO2 SUPT3H SUPT4H1 SYAP1 SYNE1 SYTL3 TAF10 TAGLN TAGLN2 TAOK3 TAP1 TARDBP TAX1BP1 TC2N TCOF1 TCP1 TERF2IP TGFB1 TGIF1 THAP7 THOC2 THOC7 THUMPD1 TIGIT TIMP1 TIMP3 TIPIN TIPRL TLN1 TM9SF3 TMC6 TMED2 TMEM14C TMEM165 TMEM203 TMEM230 TMEM238 TMEM256 TMEM258 TMEM259 TMEM87A TMF1 TMSB4X TNF TNFAIP8 TNFRSF25 TNFSF10 TNFSF12 TNFSF14 TNFSF9 TNIP1 TNRC6B TOB1 TOMM20 TOMM5 TOMM7 TOP1 TOX TPI1 TPM2 TPM4 TPT1 TRA2A TRAF3IP3 TRAPPC10 TRAPPC4 TRAT1 TRIM22 TRMT10C TRMT112 TSC22D2 TSC22D3 TSPAN5 TSPO TSPYL2 TSR3 TSSC4 TTC17 TTC19 TTC39C TUBA4A TUBB TUBB4B TXN TXNDC12 TXNDC17 TXNIP TXNL4A TYROBP U2SURP UBALD2 UBB UBC UBE2D3 UBE2J2 UBE2L6 UBE2M UBE2Q1 UBE2R2 UBE2S UCP2 UGP2 UQCR11 UQCRB UQCRQ URI1 USF2 USP9Y UTY VAMP2 VDAC1 VEGFB VIM VMP1 VPS26A VPS37B WAPL WBP2 WDR1 WDR54 WDR74 WDR83OS WIPF1 WSB1 XBP1 XPA XRCC6 YARS1 YBX1 YBX3 YIPF4 YIPF5 YJU2B YPEL3 YPEL5 YWHAE YWHAQ ZBTB38 ZBTB7A ZC3H15 ZC3H7A ZCCHC17 ZEB2 ZFAND2A ZFP36 ZFP36L1 ZFP36L2 ZFTRAF1 ZNF207 ZNF217 ZNF302 ZNF331 ZNF652 ZNF706 ZNF721 ZNF831 ZNF90 ZRSR2 ZSWIM4
